Paper: PMC3123171
Gene lists read by software from the paper's tables and supplementary files (Rummagene). Names were converted to human gene symbols, whatever the organism studied; row order is not kept.

Column: 1750-1172-6-32.nxml--Target
Caption: HOXA9, WISP2, CDH5, PEG10, MFAP5, LRRC32, RALGPS2, SMPD3; these are termed 'overlap genes' (Table **4**)  Overlap genes: names of differentially expressed genes that contain differentially methylated CpG-sitesHOXA5HOXA9WISP2CDH5PEG10MFAP5LRRC32RALGPS2SMPD3
Genes (5): CCN5, GATA4, HOXA5, HOXA9, WT1

Column: 1750-1172-6-32.nxml--Gene_symbol
Genes (9): CCN5, CDH5, HOXA5, HOXA9, LRRC32, MFAP5, PEG10, RALGPS2, SMPD3
